Paper: PMC4985537
Source: Rummagene, which extracts columns of genes from supplementary tables. Genes are given as human symbols even where the study used another organism, and not in the table's order.

Column: 11695_2016_2072_MOESM1_ESM.xlsx-Sheet1-Unnamed_1
Caption: in Hardy-Weinberg equilibrium. None of the variants were in linkage disequilibrium. Twenty-three BMI-associated and **1**  (XLSX 19 kb)
Genes (33): BDNF, CADM2, DNAJC27, DNM3, FAIM2, FANCL, FTO, GNPDA2, GRB14, HOXC13, ITPR2, KCTD15, LYPLAL1, MAP2K5, MC4R, MTCH2, NEGR1, NFE2L3, NRXN3, NUDT3, PTBP2, QPCTL, RPL27A, RSPO3, SH2B1, TBX15, TFAP2B, TMEM160, TMEM18, TNNI3K, VEGFA, ZNF608, ZNRF3
